Paper: PMC7294934
Gene lists read by software from the paper's tables and supplementary files (Rummagene). Names were converted to human gene symbols, whatever the organism studied; row order is not kept.

Column: ijbsv16p2029.nxml--Target
Caption: we discuss how DNA methylation contributes to tumor aerobic glycolysis in different pathways (Figure **1**)  Targets of DNA methylation function in aerobic glycolysisGLUT-1LDHPKM2HKGAPDHmt-DNAMieapTKTL1NRF2FBP1WwoxPDKCITED4LIMD1
Genes (8): CITED4, FBP1, GAPDH, LIMD1, PKM, SLC2A1, SPATA18, TKTL1
